Paper: PMC7235195
Gene lists read by software from the paper's tables and supplementary files (Rummagene). Names were converted to human gene symbols, whatever the organism studied; row order is not kept.

Column: fendo-11-00294.nxml--Secretory_factors
Caption: Schwan cells (122) and secreted bioactive molecules (123–126) create a dynamic BM microenvironment (127). **Table 3**  Secretory factors of HSCs contributing to BM microenvironment and bone homeostasisIL-1βMCP1TNFαWnt10bCXCL16TRAPLIFCTSKCTHRC1Del-1TN-C
Genes (6): CCL2, CTHRC1, CTSK, CXCL16, LIF, TRAP
